Paper: PMC9561966
Source: Rummagene, which extracts columns of genes from supplementary tables. Genes are given as human symbols even where the study used another organism, and not in the table's order.

Column: cells-11-03069.nxml--Gene_Symbol
Caption: became clear as soon as the first Klf1 KO mouse models were characterised [8,9] (**Table 1**)  List of KLF1-affected genes cited in the present reviewCELL-CYCLE REGULATORSE2F2P18 (CDKN2C)P21(CDKN1A)P27 (CDKN1B)HAEMOGLOBIN REGULATIONHBBHbb-b1/Hbb-b2HBGHbb-yHbb-bh1Hba-xBCL11AZBTB7AADHESION MOLECULES/ANTIGENSBCAMVCAMCD44P1PKLW (ICAM4)KNOPSOKRAPHERMAP/SCIANNAAQP1HEME SYNTHESIS/IRON PROCESSINGALAS2ALADHMBSSLC25A37STEAP3ABCG2ABCB10TFR2OTHER CATEGORIES/FUNCTIONSPKLRDNASEII-ALPHATER119AHSPCD9CD24DEMATINMGST3ACP3BZRP (TSPO)RH-CDE
Genes (24): A4GALT, ABCB10, ABCG2, ACP3, AHSP, ALAD, ALAS2, AQP1, BCAM, BCL11A, BSG, CD151, CD24, CD44, CD9, E2F2, HBB, HMBS, MGST3, PKLR, SLC25A37, STEAP3, TFR2, ZBTB7A
